Paper: PMC6797716
Source: Rummagene, which extracts columns of genes from supplementary tables. Genes are given as human symbols even where the study used another organism, and not in the table's order.

Column: 42003_2019_626_MOESM5_ESM.xlsx-Fig_2a-Gene
Caption: Supplementary Data 2
Genes (189): ABL1, ANAPC1, ANAPC10, ANAPC11, ANAPC13, ANAPC2, ANAPC4, ANAPC5, ANAPC7, ASF1A, ASF1B, AURKA, AURKB, AURKC, BCCIP, BIRC5, BLM, BUB1B, BUB3, CBX5, CCNB1, CCNB2, CCND1, CCND2, CCND3, CCNE1, CCNE2, CCNF, CCNG1, CCNG2, CCNH, CCNT1, CCNT2, CDC14A, CDC14B, CDC16, CDC20, CDC23, CDC25A, CDC25B, CDC25C, CDC26, CDC27, CDC34, CDC45, CDC5L, CDC6, CDC7, CDCA8, CDH1, CDK1, CDK2, CDK2AP1, CDK2AP2, CDK4, CDK5R1, CDK5RAP1, CDK5RAP3, CDK6, CDK7, CDKN1A, CDKN1B, CDKN1C, CDKN2A, CDKN2B, CDKN2C, CDKN2D, CDKN3, CDT1, CENPE, CENPF, CHAF1A, CHAF1B, CKS1B, CKS2, CLSPN, CNTRL, CUL1, CUL2, CUL3, DDX11, DIRAS3, DNA2, DNM2, E2F1, E2F2, E2F3, E2F4, E2F5, E2F6, E2F7, E2F8, ESCO1, ESPL1, FANCD2, FEN1, GINS1, GINS2, GINS3, GINS4, GTF2H1, GTSE1, H1-0, H1-2, H3-3B, HERC5, INCENP, KIF11, KIF22, KNTC1, KPNA2, LATS1, LIG1, LMNB1, LZTS1, MAD1L1, MAD2L1, MAD2L2, MCM10, MCM2, MCM3, MCM4, MCM5, MCM6, MCM7, MIS12, MNAT1, MRE11, MYT1, NCAPD3, NCAPG, NCAPH2, NSL1, ORC1, ORC2, ORC3, ORC4, ORC5, ORC6, PCNA, PDS5A, PIF1, PKMYT1, PLK1, PLK2, PLK3, PLK4, POLD1, POLD4, POLE, PPP1R12A, PRIM1, PTTG1, RABGAP1, RB1, RBL1, RBL2, RFC1, RFC2, RFC4, RPA1, RPA2, RPA3, SERTAD1, SFN, SKP2, SMC2, SMC3, SMC4, STAG2, SUGT1, SUMO1, TEP1, TERT, TICRR, TIMELESS, TIPIN, TLK1, TLK2, TOP1, TOP2A, TOP2B, TOP3A, TOPBP1, TTK, UBA1, UHRF2, WDHD1, WEE1

Column: 42003_2019_626_MOESM5_ESM.xlsx-Fig_2b-Gene
Caption: Supplementary Data 2
Genes (101): APEX1, ATM, ATR, ATRIP, ATRX, BARD1, BLM, BRCA1, BRCA2, CDC25A, CDC25B, CDC7, CHEK1, CHEK2, CLSPN, DBF4, EME1, ERCC1, ERCC2, ERCC3, ERCC4, ERCC5, EXO1, FANCD2, FEN1, GTF2H1, GTF2H2, GTF2H3, GTF2H4, H2AX, HMGB1, HUS1, LIG1, LIG3, LIG4, MBD4, MDC1, MLH1, MLH3, MPG, MRE11, MSH2, MSH3, MSH5, MSH6, MUS81, MUTYH, NBN, NEIL1, NEIL2, NEIL3, NHEJ1, OGG1, PCNA, PMS1, PMS2, POLB, POLD1, POLD2, POLD3, POLD4, POLE, POLE2, POLE3, POLE4, POLI, POLL, PRKDC, RAD1, RAD17, RAD23B, RAD51, RAD51B, RAD51C, RAD51D, RAD52, RAD9A, REV3L, RFC1, RFC2, RFC3, RFC4, RPA1, RPA2, RPA3, SMC1A, SMC3, SMUG1, TDG, TP53, TP53BP1, UNG, WRN, XPA, XPC, XRCC1, XRCC2, XRCC3, XRCC4, XRCC5, XRCC6

Column: 42003_2019_626_MOESM5_ESM.xlsx-Fig_2e-Unnamed_0
Caption: Supplementary Data 2
Genes (14): CAMLG, HSPA1A, HSPA1B, RNF126, SEC11A, SEC61A2, SEC63, SERP1, SGTA, SRP14, SSR2, SSR3, SSR4, UBL4A

Column: 42003_2019_626_MOESM5_ESM.xlsx-Fig_3e-Unnamed_0
Caption: Supplementary Data 2
Genes (40): ALG2, ALG6, ATF3, ATF4, ATF6, ATF6B, DDOST, DERL1, DERL2, DNAJC3, EDEM1, EDEM3, ERO1A, ERP44, GANAB, HERPUD1, HSP90B1, HSPA13, LONP1, NIBAN1, NUCB1, OS9, OTUB2, PDIA3, PDIA5, PIGA, PPIB, RPN1, SEC63, SELENOF, SERP1, UBA5, UBE2E1, UBXN4, UFD1, UGGT1, USP33, USP48, VCP, XBP1

Column: 42003_2019_626_MOESM5_ESM.xlsx-Fig_4a-Mitochondrial_translation
Caption: Supplementary Data 2
Genes (94): AARS2, CARS2, DARS2, EARS2, FARS2, HARS2, IARS2, KGD4, LARS2, MARS2, MRPL1, MRPL10, MRPL11, MRPL12, MRPL13, MRPL14, MRPL15, MRPL16, MRPL17, MRPL18, MRPL19, MRPL2, MRPL20, MRPL21, MRPL22, MRPL23, MRPL24, MRPL27, MRPL28, MRPL3, MRPL30, MRPL32, MRPL33, MRPL34, MRPL35, MRPL36, MRPL37, MRPL38, MRPL39, MRPL4, MRPL40, MRPL41, MRPL42, MRPL43, MRPL44, MRPL45, MRPL46, MRPL47, MRPL48, MRPL49, MRPL50, MRPL51, MRPL52, MRPL53, MRPL54, MRPL55, MRPL57, MRPL9, MRPS10, MRPS11, MRPS12, MRPS14, MRPS15, MRPS16, MRPS17, MRPS18A, MRPS18B, MRPS18C, MRPS2, MRPS21, MRPS22, MRPS23, MRPS24, MRPS25, MRPS26, MRPS27, MRPS28, MRPS30, MRPS31, MRPS33, MRPS34, MRPS35, MRPS5, MRPS6, MRPS7, MRPS9, NARS2, PARS2, RARS2, SARS2, TARS2, VARS2, WARS2, YARS2

Column: 42003_2019_626_MOESM5_ESM.xlsx-Fig_4b-Mitochondrial_chaperones
Caption: Supplementary Data 2
Genes (22): ATAD3A, ATAD3B, GRPEL1, HSPA9, LONP1, NLN, OXA1L, TIMM10, TIMM10B, TIMM13, TIMM17B, TIMM21, TIMM22, TIMM23, TIMM50, TIMM8B, TIMM9, TOMM20, TOMM22, TOMM40, TOMM5, TOMM7

Column: 42003_2019_626_MOESM5_ESM.xlsx-Fig_4h-Antioxidants_normalized_counts
Caption: Supplementary Data 2
Genes (15): GCLC, GLRX3, GLRX5, GPX1, GSR, GSS, HMOX2, IDH2, PRDX2, PRDX4, PRDX6, SOD1, SOD2, SRXN1, TXN

Column: 42003_2019_626_MOESM4_ESM.xlsx-Supplementary_Data_1-Supplementary_Data_1_List_of_genes_sorted_by_pathways
Caption: 6. Cells were incubated (24 h) in serum-free medium as a positive control for G**1**  Supplementary Data 1
Genes (940): AARS1, AARS2, ABCB8, ABCC4, ABL1, ACAD11, ACOT2, ADK, AFG3L2, AHSA1, AIP, AIPL1, AKNA, ALDH18A1, ALDH1L2, ALG2, ALG6, ANAPC1, ANAPC10, ANAPC11, ANAPC13, ANAPC2, ANAPC4, ANAPC5, ANAPC7, AP1G1, APEX1, ARHGEF2, ASCC2, ASF1A, ASF1B, ASNS, ATAD3A, ATAD3B, ATF3, ATF4, ATF6, ATF6B, ATM, ATP23, ATR, ATRIP, ATRX, AURKA, AURKB, AURKC, BAG1, BAG2, BAG3, BAG4, BAG5, BAG6, BARD1, BBS10, BBS12, BCAT1, BCAT2, BCCIP, BCS1L, BIRC5, BLM, BRCA1, BRCA2, BTF3, BUB1B, BUB3, CALR, CAMLG, CANX, CARS1, CARS2, CBX5, CCNB1, CCNB2, CCND1, CCND2, CCND3, CCNE1, CCNE2, CCNF, CCNG1, CCNG2, CCNH, CCNT1, CCNT2, CCT2, CCT3, CCT4, CCT5, CCT6A, CCT6B, CCT7, CCT8, CCT8L2, CD248, CDC14A, CDC14B, CDC14C, CDC16, CDC20, CDC23, CDC25A, CDC25B, CDC25C, CDC26, CDC27, CDC34, CDC37, CDC37L1, CDC45, CDC5L, CDC6, CDC7, CDCA8, CDH1, CDK1, CDK2, CDK2AP1, CDK2AP2, CDK4, CDK5R1, CDK5RAP1, CDK5RAP3, CDK6, CDK7, CDKN1A, CDKN1B, CDKN1C, CDKN2A, CDKN2B, CDKN2C, CDKN2D, CDKN3, CDT1, CENPC, CENPE, CENPF, CENPO, CENPP, CHAF1A, CHAF1B, CHCHD3, CHCHD4, CHEK1, CHEK2, CHORDC1, CKS1B, CKS2, CLPB, CLPP, CLPX, CLSPN, CNTRL, COPA, COPB2, COPG1, COPZ1, CRYAA, CRYAB, CTH, CUL1, CUL2, CUL3, CYB5R1, DAD1, DARS1, DARS2, DBF4, DDI1, DDIT3, DDOST, DDX11, DERL1, DERL2, DGUOK, DIRAS3, DNA2, DNAAF4, DNAJA1, DNAJA2, DNAJA3, DNAJA4, DNAJB1, DNAJB11, DNAJB12, DNAJB13, DNAJB14, DNAJB2, DNAJB4, DNAJB5, DNAJB6, DNAJB7, DNAJB8, DNAJB9, DNAJC10, DNAJC11, DNAJC12, DNAJC13, DNAJC14, DNAJC15, DNAJC16, DNAJC17, DNAJC18, DNAJC19, DNAJC2, DNAJC21, DNAJC22, DNAJC24, DNAJC25, DNAJC27, DNAJC28, DNAJC3, DNAJC30, DNAJC4, DNAJC5, DNAJC5B, DNAJC5G, DNAJC6, DNAJC7, DNAJC8, DNAJC9, DNLZ, DNM2, DNPEP, DPAGT1, E2F1, E2F2, E2F3, E2F4, E2F5, E2F6, E2F7, E2F8, EARS2, EDEM1, EDEM2, EDEM3, EIF1, EIF2A, EIF2AK3, EIF2B4, EIF2S2, EIF3A, EIF3B, EIF3C, EIF4G2, EIF5, EME1, EPRS1, ERCC1, ERCC2, ERCC3, ERCC4, ERCC5, ERO1A, ERO1B, ERP44, ESCO1, ESPL1, ETF1, EXO1, FADS3, FANCD2, FARS2, FEN1, FKBP2, FKBP4, FKBP5, FKBP6, FKBP8, FKBPL, GADD45A, GADD45B, GAK, GANAB, GCLC, GET1, GET3, GET4, GFER, GGCX, GINS1, GINS2, GINS3, GINS4, GLA, GLRX3, GLRX5, GOLGA1, GOLGA3, GOLIM4, GOT1, GPT2, GPX1, GRPEL1, GRPEL2, GSK3B, GSR, GSS, GTF2H1, GTF2H2, GTF2H3, GTF2H4, GTSE1, GYS1, H1-0, H1-2, H2AX, H3-3B, H4C11, HACD3, HARS1, HARS2, HDAC8, HERC5, HERPUD1, HMGB1, HMOX2, HSCB, HSF1, HSF2, HSF4, HSF5, HSP90AA1, HSP90AB1, HSP90B1, HSPA12A, HSPA12B, HSPA13, HSPA14, HSPA1A, HSPA1B, HSPA1L, HSPA2, HSPA4, HSPA4L, HSPA5, HSPA6, HSPA8, HSPA9, HSPB1, HSPB2, HSPB3, HSPB6, HSPB7, HSPB8, HSPB9, HSPBP1, HSPD1, HSPE1, HSPH1, HTRA2, HUS1, HYOU1, IARS1, IARS2, IDH2, IFT25, IMMP1L, IMMP2L, IMMT, INCENP, ITGB1BP2, KDM7A, KGD4, KIF11, KIF18A, KIF22, KIF4A, KNTC1, KPNA2, LARS1, LARS2, LATS1, LETM1, LIG1, LIG3, LIG4, LMNB1, LONP1, LZTS1, MAD1L1, MAD2L1, MAD2L2, MANF, MARS2, MAT2B, MBD4, MBTPS1, MCM10, MCM2, MCM3, MCM4, MCM5, MCM6, MCM7, MCM8, MDC1, MGAT2, MICOS10, MIPEP, MIS12, MKKS, MLH1, MLH3, MNAT1, MOB1A, MOB1B, MOB3A, MOB3B, MOB3C, MPG, MRE11, MRPL1, MRPL10, MRPL11, MRPL12, MRPL13, MRPL14, MRPL15, MRPL16, MRPL17, MRPL18, MRPL19, MRPL2, MRPL20, MRPL21, MRPL22, MRPL23, MRPL24, MRPL27, MRPL28, MRPL3, MRPL30, MRPL32, MRPL33, MRPL34, MRPL35, MRPL36, MRPL37, MRPL38, MRPL39, MRPL4, MRPL40, MRPL41, MRPL42, MRPL43, MRPL44, MRPL45, MRPL46, MRPL47, MRPL48, MRPL49, MRPL50, MRPL51, MRPL52, MRPL53, MRPL54, MRPL55, MRPL57, MRPL9, MRPS10, MRPS11, MRPS12, MRPS14, MRPS15, MRPS16, MRPS17, MRPS18A, MRPS18B, MRPS18C, MRPS2, MRPS21, MRPS22, MRPS23, MRPS24, MRPS25, MRPS26, MRPS27, MRPS28, MRPS30, MRPS31, MRPS33, MRPS34, MRPS35, MRPS5, MRPS6, MRPS7, MRPS9, MSH2, MSH3, MSH4, MSH5, MSH6, MTHFD2, MTHFR, MTHFS, MTX1, MTX2, MTX3, MUS81, MUTYH, MYT1, NACA, NAGK, NANS, NAPA, NARS1, NARS2, NASP, NBN, NCAPD3, NCAPG, NCAPH2, NDRG1, NEIL1, NEIL2, NEIL3, NFKB2, NHEJ1, NIBAN1, NLN, NPPB, NSL1, NUCB1, NUDC, NUPR1, OGG1, OMA1, ORC1, ORC2, ORC3, ORC4, ORC5, ORC6, OS9, OTUB2, OXA1L, P4HB, PAM16, PARL, PARS2, PCNA, PDIA3, PDIA5, PDIA6, PDRG1, PDS5A, PFDN1, PFDN2, PFDN4, PFDN5, PFDN6, PHGDH, PIF1, PIGA, PKMYT1, PLK1, PLK2, PLK3, PLK4, PLK5, PMPCA, PMPCB, PMS1, PMS2, POLB, POLD1, POLD2, POLD3, POLD4, POLE, POLE2, POLE3, POLE4, POLI, POLL, POLR2I, POLR3K, POMP, PPIB, PPID, PPP1R12A, PPP1R15A, PPP1R15B, PPP5C, PRDX2, PRDX4, PRDX5, PRDX6, PRIM1, PRKDC, PSAT1, PSMA1, PSMA2, PSMA3, PSMA4, PSMA5, PSMA6, PSMA7, PSMA8, PSMB1, PSMB10, PSMB2, PSMB3, PSMB4, PSMB5, PSMB6, PSMB7, PSMB8, PSMB9, PSMC1, PSMC2, PSMC3, PSMC4, PSMC5, PSMC6, PSMD1, PSMD10, PSMD11, PSMD12, PSMD13, PSMD14, PSMD2, PSMD3, PSMD4, PSMD5, PSMD6, PSMD7, PSMD8, PSMD9, PSME1, PSME2, PSME3, PSME4, PSMF1, PSMG1, PSMG2, PSMG3, PSMG4, PTGES3, PTTG1, PYCR1, RABGAP1, RAD1, RAD17, RAD23A, RAD23B, RAD51, RAD51B, RAD51C, RAD51D, RAD52, RAD9A, RARS1, RARS2, RB1, RBL1, RBL2, REV3L, RFC1, RFC2, RFC3, RFC4, RNF126, RPA1, RPA2, RPA3, RPA4, RPL10, RPL10A, RPL10L, RPL11, RPL12, RPL13, RPL13A, RPL14, RPL15, RPL17, RPL18, RPL18A, RPL19, RPL21, RPL22, RPL23, RPL23A, RPL24, RPL26, RPL26L1, RPL27, RPL27A, RPL28, RPL29, RPL3, RPL30, RPL31, RPL32, RPL34, RPL35, RPL35A, RPL36, RPL36A, RPL36AL, RPL37, RPL37A, RPL38, RPL39, RPL39L, RPL3L, RPL4, RPL41, RPL5, RPL6, RPL7, RPL7A, RPL7L1, RPL8, RPL9, RPLP0, RPLP1, RPLP2, RPN1, RPS10, RPS11, RPS12, RPS13, RPS14, RPS15, RPS15A, RPS16, RPS17, RPS18, RPS19, RPS2, RPS20, RPS21, RPS23, RPS24, RPS25, RPS26, RPS27, RPS27A, RPS27L, RPS28, RPS29, RPS3, RPS3A, RPS4X, RPS4Y1, RPS4Y2, RPS5, RPS6, RPS7, RPS8, RPS9, SACS, SAMM50, SARS2, SEC11A, SEC11C, SEC13, SEC23B, SEC24C, SEC24D, SEC61A1, SEC61A2, SEC61B, SEC61G, SEC62, SEC63, SEL1L, SELENOF, SERP1, SERTAD1, SFN, SGTA, SIL1, SKP2, SLC1A4, SLC1A5, SLC20A1, SLC2A1, SLC2A6, SLC30A5, SLC30A7, SLC33A1, SLC38A2, SLC39A13, SLC39A9, SLC3A2, SLC6A9, SLC7A1, SLC7A11, SLC7A5, SMC1A, SMC1B, SMC2, SMC3, SMC4, SMUG1, SNAI2, SNRNP200, SOD1, SOD2, SPCS1, SPCS2, SPCS3, SPG7, SQSTM1, SRP14, SRP19, SRP54, SRP68, SRP72, SRP9, SRPRA, SRPRB, SRXN1, SSR1, SSR2, SSR3, SSR4, ST13, STAG2, STIP1, STUB1, STX18, STX5, SUGT1, SULT1E1, SUMO1, SYVN1, TAB2, TARS1, TARS2, TCP1, TDG, TEP1, TERT, TICRR, TIMELESS, TIMM10, TIMM10B, TIMM13, TIMM17A, TIMM17B, TIMM21, TIMM22, TIMM23, TIMM23B, TIMM44, TIMM50, TIMM8A, TIMM8B, TIMM9, TIPIN, TLK1, TLK2, TMEM126A, TMX4, TOMM20, TOMM22, TOMM34, TOMM40, TOMM5, TOMM6, TOMM7, TOMM70, TOP1, TOP2A, TOP2B, TOP3A, TOPBP1, TP53, TP53BP1, TRAM1, TRAM2, TRAP1, TRIB3, TSACC, TTC1, TTC4, TTK, TUBB, TXN, TXNDC11, TXNL1, UBA1, UBA5, UBB, UBE2B, UBE2E1, UBE2G2, UBL4A, UBQLN1, UBQLN2, UBXN4, UFD1, UFM1, UGGT1, UHRF2, UNC45A, UNC45B, UNG, URI1, USP33, USP39, USP48, UVRAG, UXT, VARS1, VARS2, VBP1, VCP, VDAC1, VDAC2, VDAC3, VEGFA, VEGFB, VLDLR, VPS4B, WARS1, WARS2, WDHD1, WEE1, WRN, XBP1, XPA, XPC, XPNPEP3, XPOT, XRCC1, XRCC2, XRCC3, XRCC4, XRCC5, XRCC6, YARS1, YARS2, YME1L1
